Paper: PMC9034615
Gene lists read by software from the paper's tables and supplementary files (Rummagene). Names were converted to human gene symbols, whatever the organism studied; row order is not kept.

Column: 13046_2022_2343_MOESM10_ESM.xls-Sheet1-Unnamed_1
Caption: only one downstream target gene in the intersection of five databases: RPN6 (Fig. 5A, **Table S5**)  Additional file 10: Table S5. Downstream target genes of miR-615-3p predicted by ENCORI, miRDB, mirDIP, miRTarBase and TargetScan databases and the intersection of five databases
Genes (36): APOB, AZIN1, CBX6, CLIP2, EOLA1, FADS1, FAHD2B, FCMR, FLT1, GNAO1, GP5, GRAPL, IQCE, ITSN1, KRTAP5-11, LCOR, LRPAP1, LRRC4B, LRRC73, LTBP3, MEF2A, NUP62, PODXL, POLR3B, PRKCG, PRRT2, PSMD11, RAB30, SEMA4B, ST14, SUPT16H, SZRD1, TOMM7, USP44, ZFAND2A, ZNF626

Column: 13046_2022_2343_MOESM10_ESM.xls-Sheet1-Unnamed_2
Genes (165): ADAM19, ADAR, ADARB1, ADGRG1, ADGRL1, AKT2, AMMECR1, ANKRD52, ANO10, ARFGAP3, ARHGAP35, ARHGEF40, ARHGEF9, ARRDC3, ATXN2L, AZIN1, BCL2L2, BLOC1S1, BRSK2, CAMSAP1, CAPN1, CAVIN1, CBX6, CDC25A, CEBPA, CELF2, CHMP7, CHST3, CLIP2, CMTM4, COL5A1, CRACR2B, CRIM1, CRTC3, CYP20A1, DBNL, DMPK, DNAJB6, DNAJC5, DOHH, ELFN2, ENSA, FADS1, FAM163B, FAM219A, FBXW2, FCHSD1, FCMR, FDXR, FOXE1, FOXN3, GAB2, GATD1, GCNT2, GFOD1, GGA2, GGA3, GLUL, GNAO1, GOSR2, GPBP1L1, GPI, GRIN1, GRK6, GUCD1, HOXB4, HOXB6, IDH3A, IFIT2, IGF1R, IGF2, IGFBP5, INO80, IQCE, IQSEC2, IRF1, IRF2BP1, ITCH, ITSN1, KATNIP, KIAA0513, KIF1A, KLF13, KLHL21, KMT2C, KMT5C, LAMC1, LASP1, LCOR, LDLRAD4, LHFPL2, LPAR3, LRATD2, LRPAP1, LRRC14, LRRC73, MAFG, MAPT, MCL1, MEF2A, MGRN1, MLLT6, MNT, MTR, MYLK2, MYOM1, MYRF, NFIC, NSMF, NUBP2, ORAI2, PALM2AKAP2, PDXK, PGAM5, PICK1, PLEKHG5, PMPCA, PPP2R5D, PRDM15, PRRT2, PSMD11, PTBP3, PTK7, RALY, RC3H1, REV1, RGMA, RNF220, SEC24C, SFXN4, SH2B1, SHANK3, SHISA5, SIRPA, SMARCD2, SMARCE1, SNX21, SNX3, SRF, ST14, STAT5B, SYNGR1, SZRD1, TAB3, TINF2, TLE2, TM9SF2, TMEM120B, TMEM259, TMUB1, TNPO2, TOMM7, TRMT112, TSC22D4, TTC39C, UBASH3B, UBP1, UCK2, USP44, VGLL4, WAPL, WDR26, ZBTB47, ZNF512B, ZNF768

Column: 13046_2022_2343_MOESM10_ESM.xls-Sheet1-Unnamed_3
Genes (949): AARS1, ABCC1, ABCD1, ABCF1, ABLIM1, ABT1, ACAD9, ACADVL, ACOX1, ACTMAP, ACTN1, ACTN4, ADAMTS1, ADCK2, AFF1, AGO1, AKAP11, AKAP8L, AKTIP, ALDH1A2, ALDH1B1, ALDH2, ALDOA, ALDOC, ALKBH5, ALYREF, ANKRD11, ANKRD36B, ANO6, ANP32A, AP2B1, AP3D1, AP3M1, APBA2, APBA3, APEH, AQP3, ARF1, ARHGAP19, ARHGAP22, ARPC5L, ARRB2, ASB3, ASB6, ASB8, ASNS, ASPNAT, ATN1, ATP13A2, ATP2B1, ATP5F1B, ATP5F1E, ATP5IF1, ATP7B, ATRX, ATXN7L3, B4GALT1, BACE1, BACH2, BAG5, BAG6, BCAT2, BCKDK, BCLAF1, BCOR, BEX4, BICD2, BIRC6, BLTP1, BLTP2, BRD2, BSDC1, BTG3, BTN3A2, BTN3A3, BUB3, C12orf57, C9orf78, CACFD1, CAMLG, CAMSAP3, CANX, CAPN15, CARD19, CBFB, CBS, CBX6, CCAR2, CCDC127, CCDC137, CCDC142, CCDC180, CCHCR1, CCND2, CCND3, CCNF, CCT7, CCT8, CD2BP2, CD300E, CD99, CDC34, CDC37, CDC42EP1, CDC6, CDC7, CDCA4, CDH2, CDK20, CDK6, CDKN2A, CELSR1, CELSR3, CEP152, CEP250, CERK, CHAMP1, CHD4, CHD5, CHD7, CHD8, CHERP, CHMP2A, CHRNA5, CHST15, CIC, CIT, CIZ1, CKAP4, CLCC1, CLN6, CLPP, CLSPN, CLTC, CMTM4, CNOT1, CNOT10, CNP, COA7, COA8, COCH, COG4, COL4A2, COL6A1, COMMD2, CORO1A, CPSF4, CPT1C, CSNK2A1, CTC1, CTCF, CTDSP2, CTNNA1, CTNNBIP1, CTNND1, CTPS1, CTSZ, CUEDC2, CUL4A, CWC22, CYC1, CYP20A1, DAB2IP, DAP3, DAZAP1, DBN1, DCAF12, DCTPP1, DDIT4, DDX11, DDX19A, DDX23, DDX42, DDX55, DEDD, DENR, DESI1, DGKE, DHODH, DIAPH1, DIDO1, DIXDC1, DLAT, DLG3, DLST, DNAAF5, DNAJA2, DNAJC10, DNAJC9, DNM1, DNM1L, DNM2, DPH2, DPH7, DPM3, DPP3, DRG1, DST, DVL3, DXO, DYNC1H1, E2F4, EBNA1BP2, EBP, EDC3, EDF1, EEF1A1, EEF2, EFCAB14, EFNA5, EHMT1, EHMT2, EIF2B3, EIF3B, EIF3C, EIF3D, EIF3M, EIF4A1, EIF4G1, ELAC2, ELF4, ELOVL6, EMD, ENAH, ENO1, ENTPD6, EP300, EP400, EPDR1, EPHA7, EPN2, ERLIN1, ESPL1, ESRRA, EWSR1, EXOC2, EXOC7, EXOC8, EZH1, EZR, FADS1, FAM107B, FAM120A, FAM135B, FAM13A, FAM53B, FASN, FBN2, FBXL14, FBXL19, FBXO28, FCHSD2, FCMR, FKBP15, FKBP4, FLCN, FLNA, FN1, FNBP1, FOXK1, FOXN4, FOXO3, FOXO4, FRAT2, FREM2, FSTL1, FUBP1, FURIN, FUS, FYCO1, FZR1, GADD45A, GADD45GIP1, GALK1, GANAB, GAPDH, GART, GATA2, GATAD2A, GDE1, GDF11, GGA3, GIGYF1, GINS2, GLA, GLUL, GNAI2, GNAS, GNL3, GNPTAB, GOLGA2, GOSR1, GPSM1, GRK3, GRPEL2, GTF3C1, GTF3C4, H1-0, H2AC18, H2AC21, H2AZ2, H2BC11, H2BC18, H2BC21, H2BC5, H3C15, H4C15, H4C16, H4C2, HACD3, HADHA, HCFC1, HDAC1, HDAC7, HDGF, HDLBP, HEATR1, HEATR6, HECTD3, HELLS, HELZ2, HERPUD1, HES2, HEXA, HGSNAT, HIPK1, HIPK2, HK1, HLA-A, HLA-B, HMGCR, HMGN4, HMGXB3, HNRNPA0, HNRNPA1, HNRNPA2B1, HNRNPAB, HNRNPC, HNRNPF, HNRNPK, HNRNPL, HNRNPM, HNRNPR, HNRNPU, HOOK3, HOXC13, HOXC4, HRAS, HS6ST1, HSF1, HSP90AB1, HSPA1B, HSPA4, HSPA8, HSPA9, HYOU1, IARS1, IDH3B, IFRD2, IGF2BP1, IL6ST, ILF2, ILF3, IMMT, IMPDH1, IMPDH2, INTS1, IPO13, IREB2, IRF2BP2, IRF2BPL, IRS4, ISLR2, ISOC2, ITGA7, ITGA8, ITPRIPL2, JARID2, JMJD4, JUP, KAT2A, KCTD12, KDELR1, KDM4B, KHDRBS1, KHSRP, KIAA1191, KIAA1671, KIF14, KIF2A, KIFC2, KIRREL1, KLC1, KLHL11, KLHL22, KLHL42, KLHL8, KMT2C, KMT2D, KPNA6, KPNB1, KRABD3, LAMP1, LAMTOR2, LARP1, LCOR, LDHB, LDLRAP1, LENG8, LIG1, LMBR1L, LMNA, LMTK2, LONRF2, LRBA, LRP12, LRPAP1, LRRC37A2, LRRC41, LRRC42, LRRC8D, LSM12, LSM14A, LUZP1, LZTS2, MACF1, MACROH2A1, MAD2L1BP, MAGED1, MAGEF1, MAGOH, MANBAL, MAP1A, MAP3K2, MAP7D1, MAPK8IP1, MAPKAPK2, MAPKAPK5, MARCKSL1, MATR3, MAU2, MAZ, MBD1, MBOAT7, MCL1, MCM10, MCM2, MCM3AP, MDC1, MDH2, MED13L, MED8, MEGF8, MID1IP1, MIER3, MKI67, MLH3, MMEL1, MMUT, MOCS1, MOGS, MORC2, MORF4L1, MOV10, MPP2, MRFAP1, MRPL21, MRPL23, MRPL38, MRPL46, MRPL54, MRPS12, MRPS15, MRPS18B, MSH6, MSN, MSTO1, MT-ATP6, MT-CO1, MTA2, MTG1, MTHFD1L, MTSS2, MXI1, MYH14, MYO19, MYO1D, MYO9A, NAA60, NACA, NACC1, NAF1, NBPF15, NBR1, NCAPD2, NCLN, NCOR1, NDRG4, NDUFA10, NDUFAB1, NDUFS1, NECTIN1, NEK9, NELFCD, NFIA, NFIX, NIP7, NKAPD1, NKX2-5, NMNAT2, NMT1, NOC2L, NOLC1, NOMO3, NONO, NOP2, NPRL3, NPTX1, NR1H2, NR1I2, NR2C2, NRBP1, NRDC, NRIP1, NSD1, NSD2, NTRK3, NUBP1, NUCLEOLIN, NUDT16, NUDT9, NUP50, NUP62, NUPR1, NXF1, OGFOD1, OGFR, OGG1, OSBPL11, P4HB, PA2G4, PABPC4, PABPN1, PAF1, PAFAH1B2, PANK2, PARP1, PBX3, PCBP2, PCCB, PCNA, PCNT, PCNX3, PDCD11, PDCD5, PDCD7, PDGFC, PDRG1, PDS5A, PDXDC1, PEF1, PELP1, PEX14, PFDN2, PFDN6, PFKP, PGAM1, PGAM4, PGM2L1, PHETA1, PHGDH, PHKG2, PHTF1, PIM3, PIN4, PIP5K1A, PITPNA, PKD1, PKN3, PLBD2, PLEC, PLEKHB2, PLEKHG5, PLOD2, PLXNA1, PLXNB2, PNMA2, PODXL2, POLG, POLR1A, POLR2A, POLR2B, POLR3H, POMK, POPDC1, PPIF, PPIL1, PPP1CB, PPP1R10, PPP1R14B, PPP1R15B, PPP2R5D, PPP4C, PPP5C, PPP6R3, PQBP1, PRDM16, PRDX2, PRDX4, PRELID3A, PRICKLE4, PRKAB2, PRKCD, PRNP, PROSER1, PRPF8, PRPSAP1, PRR12, PRR14L, PRR3, PRRC1, PRRC2A, PRRC2B, PSAP, PSMB7, PSMD11, PSMD13, PSMD2, PSMD8, PSMF1, PTBP1, PTGFRN, PTMA, PTP4A2, PTPN21, PTPRF, PTPRK, PTPRS, PTPRU, PUM2, PVR, PWWP2A, RAB11FIP1, RAB23, RAB5B, RAD23A, RAD51D, RADIL, RALBP1, RALGAPB, RALGDS, RAN, RANBP10, RAPGEF1, RAPGEF2, RAPGEFL1, RARA, RARG, RASAL3, RAVER2, RBAK, RBM10, RBM15B, RBM8A, RCC2, RECQL4, REEP2, REEP4, REV1, REXO4, RFLNB, RFX3, RGMA, RHBDF2, RHBDL3, RNF149, RNF185, RNF19A, RNF25, RNPS1, RPA1, RPA3, RPL13, RPL15, RPL21, RPL23, RPL29, RPL3, RPL31, RPL36, RPL36AL, RPL37A, RPL5, RPL7, RPL7A, RPL7L1, RPL9, RPN2, RPP30, RPS12, RPS15, RPS17, RPS2, RPS3, RPSA, RRP1, RRP1B, RTCA, RTEL1, RTL8A, RUFY3, RXRA, SAE1, SALL2, SALL3, SAR1A, SARAF, SART1, SCARA3, SCARB1, SCD, SDE2, SDHC, SDK1, SEC16A, SEC24C, SEC61A1, SECTM1, SEMA3E, SEMA4B, SEMA7A, SEPHS1, SEPHS2, SERBP1, SERINC3, SESN2, SF3A1, SF3A3, SF3B1, SF3B2, SF3B3, SFPQ, SGMS2, SGTA, SH3PXD2B, SHISA6, SHKBP1, SHMT2, SHPK, SIL1, SIPA1L3, SIRPA, SLC16A1, SLC1A4, SLC25A1, SLC30A1, SLC38A7, SLC4A2, SLC67A2, SLC7A2, SLCO4C1, SLK, SMARCA2, SMARCA4, SMARCC2, SMC1A, SMC3, SMDT1, SMG1, SMG5, SMOX, SNRNP70, SNRPD1, SOCS4, SOCS7, SOX8, SPAG7, SPCS3, SPECC1L, SPEN, SPTBN1, SRCAP, SRRM2, SSH1, SSR2, SSR3, ST14, ST3GAL1, ST3GAL2, STAT1, STK35, STK40, STOML2, SUPT16H, SUPT20H, SUPT6H, SUV39H1, SVIL, SYK, SYPL1, SYPL2, SYVN1, SZRD1, TACO1, TAF15, TAF6, TAGLN2, TAPBP, TATDN2, TBC1D31, TBCB, TBP, TCERG1, TCF3, TCOF1, TCP1, TECR, TEDC2, TENT2, THG1L, THOC5, THOP1, THRAP3, THUMPD3, TIAM1, TIMELESS, TIMM50, TJP1, TLE1, TLE3, TM9SF1, TM9SF2, TM9SF4, TMCO4, TMED2, TMEM115, TMEM126B, TMEM132A, TMEM33, TMPO, TMSB10, TMUB1, TNPO2, TNRC18, TOMM40, TOMM7, TONSL, TOX4, TPI1, TPM3, TPR, TPRN, TPST2, TPT1, TRAFD1, TRAP1, TRAPPC10, TRIP10, TRIP12, TRIR, TROAP, TRPC1, TSLIG3A, TUBA1A, TUBA1B, TUBB, TUBB2B, TUFM, TUSC2, TUT1, TYMS, U2AF2, UBA1, UBA52, UBA6, UBB, UBC, UBE2C, UBE2F, UBE2G2, UBN1, UBR3, UBXN1, UGGT1, UHRF1, UNC13A, UNKL, UQCR11, UQCRFS1, USP19, USP28, USP36, USP7, UVRAG, VANGL1, VARS1, VDAC1, VGLL4, VIM, VIRMA, VPS18, VPS4A, VPS72, WBP1L, WDR1, WDR33, WDR4, WDR5, WDR6, WDR62, WIPI2, WNK1, WSB2, WTIP, WWP2, XRCC6, XYLT2, YBX1, YDJC, YIPF3, YIPF6, YTHDF2, YWHAZ, YY1, ZBTB4, ZC3H3, ZC3H8, ZC3HAV1, ZC4H2, ZCCHC12, ZCCHC24, ZDHHC7, ZER1, ZFYVE16, ZFYVE27, ZFYVE9, ZNF146, ZNF235, ZNF263, ZNF33A, ZNF566, ZNF609, ZNF687, ZNF696, ZNF711, ZNF784, ZNF837, ZXDC, ZZEF1

Column: 13046_2022_2343_MOESM10_ESM.xls-Sheet1-Unnamed_4
Genes (15): ARFGAP1, BLOC1S1, FBXW2, GBX2, IGF2, KATNIP, LRRC73, MAPT, MEF2A, MYLK2, PSMD11, SHANK3, SMARCE1, TLE2, TM9SF2
